Gene lists read by software from the paper's tables and supplementary files (Rummagene). Names were converted to human gene symbols, whatever the organism studied; row order is not kept.

Genes (7): F7, F8, F5, F2, F9, ATP5PF, F3
Column: main.nxml-Table_1-Batch_Codes; main.nxml-Table_2-Batch_No

Paper: PMC11126931
